Paper: PMC6726437 (part 1 of 2)
Source: Rummagene, which extracts columns of genes from supplementary tables. Genes are given as human symbols even where the study used another organism, and not in the table's order.

Column: NIHMS1526529-supplement-Supplementary_Table_5.xlsx-Cluster_CM2-gene
Caption: cluster-based differential expression analysis, comparing the two patient populations; the results of this analysis (**Supplementary Table 5**)
Genes (1277): ABCA1, ABCC4, ABCF2, ABCG1, ABHD11, ABHD14A, ABHD15, ABHD2, ABHD6, ABL2, ACO1, ACSL1, ACTR3, ADA2, ADCY7, ADD3, ADGRG6, ADI1, ADISSP, ADPGK, AGPAT1, AKAP13, AKT3, ALDH3A2, ALDOB, ALOX15B, ALOX5AP, ALPK3, ANAPC16, ANAPC5, ANKFY1, ANKRD22, ANKRD26, ANP32B, ANXA5, APH1B, APLP2, APOBR, APOE, APOL2, APOL6, ARF3, ARFGEF2, ARFIP1, ARHGAP17, ARHGAP25, ARHGEF12, ARHGEF2, ARHGEF3, ARHGEF6, ARL5A, ARPC2, ARRB1, ARRDC3, ATF2, ATG3, ATG4B, ATL2, ATM, ATN1, ATP10D, ATP11A, ATP13A3, ATP1B1, ATP1B3, ATP2B1, ATP2C1, ATP5F1A, ATP5MC2, ATP5MC3, ATP5MF, ATP6V0A1, ATP6V0E1, ATP6V1A, ATP6V1D, ATP6V1H, ATXN7, AUH, AXL, B2M, B3GNT6, B4GALT1, BAIAP2, BARD1, BAZ1A, BAZ1B, BAZ2A, BAZ2B, BCAT1, BCL2, BCL3, BHLHE41, BIRC3, BLCAP, BLNK, BLOC1S1, BMP2K, BORCS7, BPTF, BRCA2, BRD2, BST2, BTBD1, BTBD7, BTF3, BTG1, BTN2A2, BUB3, C11orf24, C14orf119, C19orf38, C19orf53, C1D, C1QB, C3, C3orf62, C5AR1, C6orf89, CADM1, CALHM6, CALM2, CALM3, CAMK2D, CAMSAP2, CAND1, CAP1, CAPG, CARD8, CASP8, CAST, CAT, CBL, CBR1, CBX4, CCAR1, CCDC112, CCDC12, CCDC57, CCDC85B, CCDC86, CCDC88A, CCDC92, CCL2, CCL5, CCND1, CCND2, CCNY, CCR1, CCR2, CCR5, CD14, CD163, CD180, CD1C, CD1E, CD4, CD46, CD47, CD53, CD55, CD69, CD81, CD9, CDC27, CDC40, CDIP1, CDK4, CDK6, CDKN1A, CDKN1C, CDKN2AIP, CEBPA, CEBPB, CEBPD, CELF2, CENPT, CEP120, CEP290, CEP68, CERS5, CH25H, CHD9, CHKA, CHMP3, CHMP4A, CHN2, CHPT1, CHST11, CHST2, CIAO2B, CIITA, CIZ1, CKAP2, CKB, CKLF, CLDN1, CLEC2B, CLEC4E, CLEC4F, CLIP1, CLN8, CLPX, CLSTN1, CMKLR1, CMPK1, CMPK2, CMTM3, CMTM6, CNDP2, CNOT6, CNTRL, COMMD3, CORO1B, CPEB4, CPLANE1, CPM, CRAT, CREB5, CREM, CRLF3, CRTAP, CS, CSF1R, CSF2RA, CSGALNACT1, CSK, CSNK1E, CSNK2A2, CSTB, CTCF, CTDP1, CTDSP1, CTNNB1, CTSD, CTSL, CTTNBP2, CTTNBP2NL, CUL1, CWC27, CX3CR1, CXCL10, CXCL8, CXCR4, CXXC5, CYBB, CYTH3, CYTH4, DAAM1, DAGLB, DCAF12, DCAF5, DCAF6, DCTN4, DDIT4, DDX24, DDX3Y, DDX50, DDX60, DDX60L, DENND11, DENND2B, DENND3, DGKD, DGLUCY, DHRS3, DHX15, DMD, DNAJA1, DNAJA4, DNAJC3, DNASE2, DNMT1, DNMT3A, DOCK10, DOCK5, DOCK8, DOP1B, DPEP2, DTX3L, DUSP12, DUSP22, DUSP23, DUSP4, DYNC1I2, DYNC1LI1, DYNC1LI2, E2F4, ECHDC3, EEF1B2, EEF1D, EFCAB14, EFHC1, EFHD2, EGLN2, EGR1, EGR2, EGR3, EHD4, EIF1, EIF2AK2, EIF2AK4, EIF2B4, EIF3A, EIF3E, EIF3F, EIF4A1, EIF4A2, EIF4B, EIF4G2, ELK3, ELL2, ELMO1, ELP2, EML4, ENDOD1, ENO1, ENPP4, EPB41L2, EPC1, EPHB2, EPS8, EPSTI1, ERBIN, ERC1, ERCC1, ERF, ERICH1, ERLEC1, ESD, ETS1, ETS2, ETV5, EVI2B, EVI5, EVL, EXOC2, FAM110B, FAM135A, FAM149A, FAM162A, FAM193A, FAM32A, FAM53B, FARSB, FASLG, FBRSL1, FBXW5, FBXW7, FCER1A, FCER1G, FCGBP, FCGR2A, FCGR2B, FCGR3A, FCHO1, FGD3, FGD4, FGR, FHIP2A, FHOD1, FILIP1L, FKBP2, FKBP5, FLOT2, FLT3, FMNL2, FN1, FN3KRP, FNBP4, FNDC3B, FOSB, FOSL2, FOXO3, FPR1, FPR3, FRMD4B, FUBP1, FYB1, FYCO1, FZD8, GAB1, GABARAPL1, GADD45A, GADD45B, GAK, GAL3ST4, GALNT6, GANC, GAPDH, GAPT, GBP1, GBP2, GBP4, GBP5, GCA, GFOD1, GGNBP2, GGPS1, GIGYF1, GIGYF2, GIMAP4, GIMAP5, GIN1, GIT2, GK, GKAP1, GLDN, GLUL, GM2A, GNA13, GNAI2, GNG2, GNG5, GNG7, GOLGA2, GOLGA3, GOLGA5, GOLIM4, GOLM2, GORASP2, GPNMB, GPR108, GPR132, GPR155, GPR171, GPR180, GPR183, GPR65, GPR82, GPRIN3, GPX1, GPX3, GRAMD4, GRB2, GRK2, GRN, GSN, GSTM3, GSTO1, GTF3C3, GUCY1A1, GXYLT1, H1-0, H2AC6, H2BC12, H3-3A, HACD3, HCFC1, HCK, HCLS1, HDAC5, HDAC9, HEATR3, HEATR5B, HELZ2, HERC5, HERC6, HERPUD1, HEXB, HEXIM1, HGF, HIF1A, HIGD2A, HIPK2, HIVEP3, HK2, HLA-A, HLA-B, HLA-C, HLA-DMB, HLA-DQB2, HLA-DRB5, HLA-F, HMBOX1, HMGB2, HMOX1, HNRNPA1, HNRNPDL, HNRNPH3, HNRNPR, HOOK2, HOOK3, HPCAL1, HPS4, HSP90B1, HSPA1A, HSPA1B, HSPA6, HTT, HUS1, HVCN1, ICE2, ICOSLG, ID2, IER3, IER5, IER5L, IFI16, IFI27, IFI30, IFI44, IFI44L, IFI6, IFIH1, IFIT1, IFIT2, IFIT3, IFIT5, IFITM1, IFITM2, IFITM3, IFNAR2, IFRD1, IFT74, IGSF21, IGSF6, IL17RA, IL18R1, IL1RAP, IL2RG, IL6R, IL6ST, IL7R, INIP, INPP5D, INSR, INTS6, IPCEF1, IQGAP1, IRAK3, IRAK4, IRF1, IRF2BP2, IRF8, IRS2, ISG15, ITFG2, ITGAL, ITGB1, ITGB1BP1, ITGB2, ITPR2, ITPRIPL2, ITSN1, ITSN2, JAK2, JCHAIN, JDP2, JUND, JUP, KARS1, KCNK6, KCTD2, KDM5C, KDM5D, KDM6B, KDM7A, KHDRBS3, KIAA0513, KIAA0930, KIAA2013, KIF16B, KLF7, KLF9, KLHL2, KLHL24, KLHL8, KMT2A, KMT2C, KPNA4, KPNA6, KRABD5, KRAS, LAIR2, LAMP3, LANCL1, LARP4B, LARP7, LASP1, LAT2, LCP1, LDHA, LGALS3BP, LGMN, LILRB1, LILRB4, LIMD2, LIMK1, LIPA, LMAN1, LMO2, LONP1, LPAR5, LPIN1, LPIN2, LPL, LPP, LPXN, LRRC25, LRRC75A, LRRC8C, LRRC8D, LRRK2, LSM5, LTB, LY6E, LY86, LYSMD2, LYST, LYZ, MACF1, MACROH2A1, MAFB, MAN1A1, MAP1S, MAP2K7, MAP3K1, MAP3K13, MAP3K5, MAP3K8, MAPK1, MAPK14, MAPKAP1, MARCKS, MARVELD1, MAST3, MAT2A, MBD6, MBOAT7, MCL1, MCOLN2, MEF2A, MEF2C, MEGF8, METRNL, MGAT1, MGAT4A, MGST3, MIIP, MINK1, MITD1, MKLN1, MKNK2, MLEC, MLLT10, MNDA, MOB1B, MPEG1, MPHOSPH6, MPP1, MRPL15, MRPL21, MRPL42, MRPS2, MRPS23, MRPS5, MRPS6, MS4A4A, MSR1, MT-ATP6, MT-CO1, MT-CO2, MT-CO3, MT-CYB, MT-ND1, MT-ND3, MTA1, MTDH, MVD, MX1, MX2, MYADM, MYL12A, MYO1C, MYOF, MYOM2, N4BP2, NAA15, NAGK, NARF, NARS1, NASP, NBEAL2, NCBP2AS2, NCKAP5, NCOA7, NCOR2, NDUFA12, NDUFB4, NEDD9, NEMF, NET1, NFAT5, NFATC2, NFATC2IP, NFIL3, NFKBIA, NFKBID, NHSL1, NIN, NIPAL3, NKAPD1, NKG7, NLK, NLRP3, NOD1, NOL8, NOP10, NOP56, NOP9, NOTCH1, NOTCH2, NOTCH4, NPC2, NPFFR1, NR2C1, NR4A2, NR4A3, NRIP1, NRP1, NRROS, NSA2, NSD2, NUB1, NUDT16, NUDT5, NUP54, NUP62, NUP98, OAS1, OAS2, OAS3, OAZ2, OGFRL1, OLFML2B, OLFML3, OLR1, OSBPL3, OSM, OTUD1, P2RY13, P2RY14, P2RY6, PABPC1, PADI2, PAICS, PAK2, PALD1, PAN2, PAPOLG, PARP12, PARP14, PARP4, PARP6, PARP9, PARVB, PAXBP1, PBXIP1, PCK1, PDE3B, PDE4A, PDIA6, PDSS2, PDZD8, PEA15, PELI1, PER1, PER2, PFDN5, PFKFB3, PGP, PHACTR1, PHC2, PHC3, PHF20, PHKB, PI4K2B, PIBF1, PICALM, PIK3AP1, PIK3CD, PIK3CG, PIP4P2, PKIB, PKP2, PLA2G15, PLAC8, PLCL2, PLD4, PLEK, PLEKHB2, PLEKHO1, PLEKHO2, PLK3, PLXNC1, PMEPA1, POGZ, POLE4, POLG2, POU2F2, PPFIBP2, PPM1B, PPP1CC, PPP1R10, PPP1R15A, PPP1R18, PPP1R3B, PPP1R9B, PPP2R3C, PPP3CA, PPP4C, PPT1, PRDM1, PRDX1, PRDX6, PRG4, PRKAB1, PRKAG2, PRKCH, PRKD3, PRKX, PRPSAP2, PRR4, PRRC2C, PRRG4, PSAP, PSD4, PSIP1, PSMB2, PSMB9, PSMC4, PSMC5, PSMC6, PSMD1, PSMD6, PSME2, PSTPIP2, PTAFR, PTCD3, PTEN, PTGER4, PTK2, PTK2B, PTMA, PTPRC, PTPRCAP, PTPRO, PUM2, PXDC1, PYCARD, PYM1, QKI, QRICH1, QTRT2, RAB10, RAB11FIP1, RAB27A, RAB31, RAB32, RAB7A, RAB8A, RABAC1, RABGAP1L, RABGGTB, RAC2, RACK1, RAD50, RALA, RAP1GDS1, RAP2A, RASA2, RASSF4, RBBP4, RBM28, RBMS1, RBPJ, RBX1, RCAN1, RCOR3, RDX, RELT, RERE, RETREG3, RFC1, RGCC, RGS1, RGS2, RHNO1, RHOB, RHOC, RHOG, RIC1, RIF1, RIGI, RIN3, RIPOR1, RIPOR2, RMND5B, RNF115, RNF149, RNF19A, RNF213, RNF41, RNPEPL1, RPAIN, RPAP2, RPL10, RPL10A, RPL13, RPL13A, RPL15, RPL18, RPL18A, RPL19, RPL22, RPL23A, RPL24, RPL26, RPL27, RPL27A, RPL29, RPL3, RPL30, RPL31, RPL32, RPL39, RPL4, RPL5, RPL6, RPL7A, RPL8, RPLP0, RPLP1, RPN2, RPS12, RPS13, RPS14, RPS15, RPS18, RPS2, RPS20, RPS23, RPS25, RPS27A, RPS3, RPS4Y1, RPS6, RPS6KA2, RPS7, RPS8, RPS9, RPSA, RPUSD3, RRAS, RRBP1, RSAD2, RSBN1, RSRC1, RTN3, RTN4, RUBCN, RUNX3, RYR1, S100A10, S100A11, S100A4, S100A6, SAFB, SAMD9, SAMD9L, SAMHD1, SAP30, SARAF, SAT1, SBDS, SBNO1, SCAMP2, SCML1, SCO2, SCYL2, SDCBP, SEC11A, SEC14L1, SEC24C, SELENOP, SELL, SEMA4C, SEMA6D, SERAC1, SERPINB9, SERPINE1, SERPINF1, SERPINF2, SERPING1, SESN1, SESN3, SF3B2, SF3B4, SFMBT1, SGK1, SGPP1, SH2B1, SH3BGRL3, SH3BP1, SH3BP4, SH3BP5, SH3TC1, SHISA5, SHMT1, SHTN1, SIDT1, SIGLEC1, SIGLEC7, SIPA1L1, SIRAL2, SIRPA, SIRT2, SKAP2, SLA, SLAMF7, SLAMF8, SLBP, SLC11A1, SLC15A3, SLC16A3, SLC19A2, SLC1A3, SLC1A5, SLC20A1, SLC22A23, SLC25A37, SLC26A2, SLC2A3, SLC31A2, SLC35D2, SLC35E3, SLC38A10, SLC38A2, SLC41A2, SLC61A1, SLC66A3, SLC7A1, SLC8A1, SLCO4A1, SLFN5, SLMAP, SLTM, SMAP1, SMAP2, SMARCA2, SMARCD2, SMC3, SMC4, SMC5, SMCO4, SMIM15, SNAP29, SNRNP48, SNX18, SNX27, SNX30, SNX6, SNX9, SOD2, SOS1, SP100, SP110, SP140, SPATS2L, SPEN, SPG7, SPN, SPP1, SQSTM1, SREK1, SRGAP1, SRGAP2, SRGN, SRRT, SSB, SSH1, SSH2, SSPN, SSR1, SSR2, ST14, ST3GAL1, STARD4, STAT1, STAT3, STING1, STK17A, STK17B, STK38, STK38L, STMN1, STXBP3, SUCNR1, SUN2, SUPT7L, SUSD6, SVBP, SYAP1, SYNE2, SYT11, SYTL3, TACC1, TAF11, TAF7, TAGAP, TAMALIN, TANC2, TAP1, TASL, TBC1D14, TBC1D9B, TBCA, TBCC, TBL1XR1, TBXAS1, TCERG1, TCF4, TCOF1, TELO2, TENT4B, TEP1, TET2, TFEC, TGFBR1, TGIF2, TGOLN2, THAP11, THBD, THEMIS2, TIAM1, TIMP1, TIMP3, TIPE2, TIPRL, TLE3, TLN1, TLR1, TLR10, TLR2, TLR3, TLR4, TLR7, TMCC3, TMED9, TMEM106A, TMEM106B, TMEM109, TMEM175, TMEM176B, TMEM259, TMEM268, TMEM35B, TMEM60, TMEM86A, TMEM9B, TMSB4X, TMX4, TNF, TNFAIP2, TNFAIP3, TNFRSF1A, TNFRSF1B, TNFRSF21, TNFSF10, TNFSF13B, TNK2, TNRC6C, TOMM20, TOMM40, TPCN1, TPP2, TPT1, TRAK1, TRAM1, TRANK1, TREM2, TRIB1, TRIM14, TRIM21, TRIM25, TRIM33, TRIM44, TRIO, TRMT2A, TRPS1, TSC22D3, TSN, TSR1, TTC1, TTC23, TUBA1A, TUBB, TXNL4A, TYK2, TYMP, UBA52, UBE2E1, UBE2G2, UBE2H, UBE2J1, UBE2L3, UBE2Z, UBTD2, UBXN2B, UBXN4, UCP2, UFC1, UGCG, UNC5B, UPF1, UQCR10, USP13, USP4, USP53, UTRN, VAPB, VASP, VCPIP1, VEGFA, VEGFB, VMA21, VMP1, VSIG4, WAC, WAPL, WARS1, WASF2, WBP1L, WBP4, WDFY1, WDFY4, WDR70, WDR91, WLS, WNK1, WNT5A, XAF1, XPA, XRCC6, YBX3, YPEL2, YWHAH, ZBTB1, ZBTB16, ZBTB18, ZBTB35, ZC3H13, ZC3H18, ZEB2, ZFP36, ZFP36L1, ZFTRAF1, ZHX1, ZKSCAN1, ZNF217, ZNF219, ZNF331, ZNF33B, ZNF385A, ZNF44, ZNF618, ZNF652, ZNF697, ZNF710, ZNF736, ZNF791, ZSCAN30, ZSWIM6, ZSWIM7, ZUP1, ZYX, ZZEF1

Column: NIHMS1526529-supplement-Supplementary_Table_5.xlsx-Cluster_CT0a-gene
Caption: cluster-based differential expression analysis, comparing the two patient populations; the results of this analysis (**Supplementary Table 5**)
Genes (1129): AARS1, AARS2, ABCB1, ABHD14A, ABHD14B, ABHD3, ACBD5, ACIN1, ACOT13, ACTB, ACTG1, ACTR1A, ACTR3, ADAM10, ADAM23, ADARB1, ADCY7, ADD1, ADPGK, AFF4, AGK, AGO2, AHNAK, AIP, AKAP13, AKIRIN1, AKIRIN2, AKR1A1, ALAD, ALDOB, ALOX5AP, AMMECR1, AMZ2, ANK3, ANKFY1, ANKIB1, ANKRD12, ANKRD13A, ANP32A, ANTXR2, ANXA11, ANXA2, ANXA6, AP1G2, AP2A2, AP2M1, APBB1IP, APLP2, APOBEC3C, APOBEC3G, APOL1, APOL2, APOL6, ARFGAP2, ARHGAP1, ARHGAP17, ARHGAP25, ARHGAP5, ARHGEF2, ARHGEF6, ARID4B, ARL4C, ARL6IP5, ARPC1B, ARPC2, ARPC5, ARPC5L, ASAP1, ATAD2B, ATG7, ATOSA, ATP1B3, ATP5F1E, ATP5MC1, ATP5MF, ATXN1, ATXN2L, ATXN7, ATXN7L1, AUTS2, AVL9, AXIN1, B2M, B3GALT2, BARD1, BAZ1B, BAZ2A, BCL11B, BCL2, BCL6, BCL9L, BCOR, BICD2, BICDL1, BLMH, BRAT1, BSG, BST2, BTG1, BTG2, BTN3A1, BTN3A2, C16orf54, C19orf12, C6orf62, C9orf78, CAB39, CABIN1, CACYBP, CALM3, CALR, CAMLG, CAPN2, CAPN7, CAPNS1, CARMIL2, CARS2, CASP1, CASP2, CASP4, CBFB, CBLB, CCAR1, CCDC88A, CCDC88B, CCDC88C, CCL4, CCND2, CCND3, CCNH, CCNI, CCNT2, CCT7, CD164, CD2, CD27, CD2AP, CD3G, CD5, CD52, CD55, CD59, CD6, CD69, CD74, CD82, CD8A, CD8B, CDC14A, CDC16, CDC42EP3, CDK17, CDK2AP2, CDK5R1, CDKN2D, CEBPD, CEBPZ, CELF1, CELF2, CEMIP2, CENPM, CEP350, CEP57, CEP85L, CHD3, CHD4, CHD7, CHMP2A, CHMP5, CHPT1, CHST11, CHST12, CIB1, CIDEB, CIRBP, CISH, CKAP2, CLCC1, CLIC1, CLOCK, CLPP, CLTC, CMPK1, CMTM8, CNN2, CNOT6L, CNTRL, COG5, COMMD6, COPS8, COPS9, CORO1B, COX16, COX18, COX6B1, CPD, CPNE3, CPNE7, CREM, CRTAM, CRTC2, CSAD, CSF1, CSK, CSNK1G1, CSTB, CTCF, CTNNA1, CTR9, CTSB, CTSC, CTSS, CX3CR1, CXCR3, CXCR4, CYB5R1, CYLD, CYP2R1, CYRIB, CYTIP, DCAF1, DCAF16, DCAF7, DDB2, DDIT3, DDIT4, DDX23, DDX24, DDX60, DENND1B, DENND4B, DENND6A, DENR, DGKZ, DGLUCY, DHRS3, DIAPH1, DIDO1, DIPK1A, DNAJB1, DNAJC13, DNMT1, DNMT3A, DNPH1, DTNBP1, DTX3L, DUSP2, DYNLL1, DYNLL2, DYNLT1, DYNLT3, DYRK2, EAF1, EBP, ECE1, ECHS1, EEA1, EEF1B2, EEF1D, EEF2, EFHD2, EGR1, EHD1, EIF2AK2, EIF3D, EIF3E, EIF3M, EIF4B, EIF4E3, EIF4H, EIF5B, ELF1, ELF4, ELL2, ELOVL6, EMB, EMP3, EPAS1, EPSTI1, ERN1, ESCO1, ESYT1, ETS1, FAM111A, FAM177A1, FAM217B, FAM241A, FAM78A, FAM89B, FAS, FASLG, FBXO32, FBXO33, FBXO42, FBXO44, FBXW11, FBXW2, FBXW5, FDFT1, FDPS, FERMT3, FHIP2A, FHOD1, FKBP11, FKBP2, FKBP3, FKBP5, FLNA, FLOT1, FMNL1, FNBP1, FOSL2, FOXN3, FOXO1, FOXO3, FOXP1, FTL, FXR2, FYN, G3BP2, GABARAPL1, GABPB1, GADD45B, GADD45G, GALK2, GATAD1, GBP1, GBP2, GBP4, GBP5, GCH1, GDI1, GFI1, GIMAP4, GIMAP5, GIMAP7, GIT2, GLCCI1, GLIPR2, GLS, GLUL, GMFG, GNAI2, GNAI3, GNAO1, GNB2, GNG2, GNG5, GNL1, GNL2, GNL3, GOLGA7, GPCPD1, GPD1L, GPR108, GPR171, GPR18, GPR65, GPRIN3, GPX3, GPX7, GRAMD2B, GRAP, GRB2, GRIPAP1, GSTK1, GSTO1, GTF2I, GTF3A, GZMA, GZMK, H1-10, H2AZ1, H2BC12, HAGH, HAX1, HDAC1, HDAC7, HECA, HELZ2, HERC6, HEXD, HEXIM1, HIVEP3, HLA-DPA1, HLA-DPB1, HLA-DQB1, HLA-DRA, HLA-DRB1, HM13, HMGA1, HMGB2, HMGN1, HNRNPA0, HNRNPA1, HNRNPL, HNRNPM, HNRNPUL2, HOOK1, HOXB2, HPGD, HSP90B1, HSPA1A, HSPA1B, HTATIP2, HTATSF1, HTRA1, ICAM2, ID2, IDH3G, IDI1, IER2, IER5, IFI16, IFI27, IFI30, IFI35, IFI44, IFI44L, IFI6, IFIT1, IFIT3, IFITM1, IFITM2, IFITM3, IFNG, IFNGR1, IGFBP3, IKZF1, IKZF2, IL10RB, IL16, IL17RA, IL2, IL27RA, IL2RB, IL2RG, IL32, IL6R, IL6ST, IL7R, ILK, ILKAP, IMPA1, INO80, INTS10, INTS6, IQGAP1, IQGAP2, IRF1, IRF2BPL, IRS2, ISG15, IST1, ITGA1, ITGA6, ITGAL, ITGB1, ITGB2, ITGB7, ITK, ITM2A, ITM2C, ITPRIPL2, ITSN2, IVD, IWS1, JAK3, JAZF1, JCHAIN, JMY, JPT1, JUNB, KAT5, KCNQ1, KCTD7, KDM2A, KDM4A, KDM4C, KDSR, KHNYN, KIAA0040, KIAA0513, KIF13B, KIF21B, KIF5B, KLF10, KLF13, KLF2, KLF9, KLHL20, KLRG1, KMT2A, KRABD5, KRAS, KRR1, KXD1, L3MBTL3, LAIR1, LASP1, LCK, LCP2, LDB1, LDLRAP1, LEF1, LEPROTL1, LGALS8, LGALS9, LIMA1, LIMD2, LITAF, LMF2, LPCAT1, LPCAT4, LPIN2, LRBA, LSM14A, LSR, LTB, LTV1, LY6E, LYRM7, LYSMD2, LYSMD3, LYST, MACF1, MAF, MALT1, MAP2K7, MAP3K5, MAP4, MAPK13, MAZ, MBD4, MBNL2, MBP, MCM6, MCOLN2, MED1, METTL13, METTL14, METTL16, METTL26, METTL3, METTL9, MFHAS1, MGME1, MIDN, MINDY2, MIS18BP1, MITD1, MKNK2, MLLT3, MOB3A, MPRIP, MRPL10, MRPL16, MRPL3, MRPL43, MSH3, MSH6, MSMO1, MT-CO1, MT-ND3, MT2A, MTO1, MVB12B, MX1, MX2, MXI1, MYBL1, MYC, MYL12A, MYL12B, MYL6, MYO1F, MYO9B, N4BP1, N4BP2, NAA16, NACA, NBN, NBR1, NCOA4, NCOR2, NDRG1, NDUFA1, NDUFA3, NDUFA6, NECTIN3, NEDD9, NELFCD, NELL2, NEU1, NF1, NF2, NFAT5, NFATC2, NFATC2IP, NFATC3, NFIA, NFKB1, NFKB2, NFKBIA, NFKBID, NHERF1, NIBAN1, NIN, NKTR, NLRC5, NLRP3, NMT2, NOL4L, NOP10, NOP53, NOTCH1, NPC1, NPM1, NR1D2, NR2C1, NR4A1, NR4A2, NRBP1, NRDC, NSD2, NSFL1C, NSMCE4A, NSUN2, NUDT16, NUMB, NUP88, OAS1, OAS2, OAS3, OASL, ODF2L, OFD1, OGFRL1, OMA1, OSBPL3, OSBPL8, OSGIN2, OST4, OXCT1, OXNAD1, PABIR2, PABPC1, PAFAH1B2, PAIP2, PARK7, PARP11, PARP12, PARP14, PARP15, PARP8, PARP9, PBX4, PCBP2, PCED1B, PCGF5, PCK1, PCNP, PCNX1, PDAP1, PDCD10, PDCD11, PDCD4, PDE4D, PDLIM2, PDLIM5, PDPK1, PDRG1, PDZD8, PEBP1, PER1, PEX1, PFKFB3, PFKP, PFN1, PGGHG, PGLS, PHACTR4, PHF11, PHF20L1, PIK3CB, PIK3CD, PIK3IP1, PIK3R1, PIM3, PIP4K2B, PITPNA, PITPNC1, PKM, PLCB1, PLCG1, PLEK, PLEKHA5, PLEKHJ1, PLK3, PLPBP, PLSCR1, PML, PNP, PNPLA8, PNRC1, POLG, POLR2E, POLR3K, POU2F2, PPCS, PPP1CA, PPP1CB, PPP1R16B, PPP1R18, PPP1R2, PPP1R3B, PPP1R7, PPP1R9B, PPP2R5C, PPTC7, PRAF2, PRDM1, PRDM2, PRDX3, PRELID1, PRKCQ, PRKD2, PRKX, PRP4K, PRR4, PSMA5, PSMB6, PSMB8, PSMB9, PSME2, PTBP1, PTPN12, PTPN13, PTPN7, PTPRA, PTPRCAP, PURA, PURB, PWWP2A, PXN, RAB11FIP1, RAB30, RAB35, RAB37, RAB4B, RAC2, RAE1, RALGAPB, RAN, RANBP9, RASA1, RASA2, RASAL3, RASGEF1B, RASGRF2, RASGRP1, RASGRP2, RASSF5, RB1, RBBP6, RBBP7, RBM10, RBM3, RBM38, RBM6, RBMS1, RBMX, RC3H2, RCAN3, RCC2, REEP5, RER1, REST, RETREG1, RFX5, RGL2, RGS1, RIC8B, RIGI, RIPK2, RIPOR2, RLIG1, RNF115, RNF144A, RNF157, RNF169, RNF19A, RNF213, RO60, ROCK1, RORA, RPL10, RPL10A, RPL13, RPL13A, RPL18, RPL18A, RPL19, RPL23A, RPL24, RPL26, RPL27A, RPL29, RPL3, RPL30, RPL31, RPL36AL, RPL39, RPL4, RPL5, RPL6, RPL7A, RPL7L1, RPLP0, RPLP1, RPLP2, RPS14, RPS15, RPS18, RPS2, RPS20, RPS23, RPS25, RPS27L, RPS29, RPS3, RPS6KA3, RPS8, RPSA, RREB1, RRP8, RSAD2, RSBN1L, RSL1D1, RSRP1, RTN4, RUNX1, RUNX2, S100A4, S100A6, SACM1L, SAMD3, SAMD9, SAMD9L, SAMHD1, SAMSN1, SAR1A, SARAF, SASH3, SAV1, SBDS, SBNO1, SC5D, SCAF4, SCAMP2, SCML1, SDCBP, SDF2L1, SEC23A, SELENOW, SENP1, SERF2, SERPINB9, SESN1, SET, SETX, SFSWAP, SGSM2, SH2B3, SH2D3C, SH3BGRL3, SH3BP1, SH3BP5, SHISA5, SHKBP1, SIT1, SKA2, SKIL, SLA, SLAIN2, SLAMF6, SLC16A10, SLC25A36, SLC31A2, SLC38A1, SLC4A4, SLC4A7, SLC6A6, SLC71A2, SLC7A5, SLC9A9, SLF1, SLFN11, SLFN5, SLK, SMAP2, SMARCA5, SMARCC1, SMC1A, SMC4, SMCHD1, SNRK, SNRPA, SNRPB2, SNTB2, SNX10, SNX18, SNX20, SNX3, SOCS1, SOD2, SORL1, SOS1, SP100, SP110, SPATA13, SPEN, SPINT2, SRGN, SRPRA, SRSF9, SS18, SSBP3, SSBP4, SSH2, SSR1, ST6GAL1, ST8SIA1, ST8SIA4, STAM, STAM2, STAMBPL1, STARD7, STAT1, STAT3, STING1, STK17A, STK17B, STOM, STRAP, STX4, STX7, SUN2, SUPT16H, SUSD3, SYAP1, SYNE1, SYNE2, SYNRG, SYT11, SYTL2, SYTL3, TAB2, TACC1, TADA2A, TADA3, TAF4B, TAGAP, TALDO1, TAOK3, TAP1, TARS3, TBC1D2B, TBCB, TBCD, TCEAL3, TCERG1, TCF20, TES, TESC, TESPA1, TET2, TGFBR1, TGFBR2, THEM4, TIAM2, TIGIT, TIMP1, TIPARP, TLE5, TLK1, TLN1, TM2D2, TMC6, TMED9, TMEM123, TMEM181, TMEM248, TMEM250, TMEM41A, TMEM50B, TMF1, TMSB4X, TMX2, TMX3, TMX4, TNF, TNFAIP3, TNFRSF25, TNFSF10, TNFSF13B, TNFSF14, TNIP1, TNRC6A, TNRC6B, TNRC6C, TOB2, TOE1, TOMM7, TOMM70, TOPORS, TOX, TOX2, TP53BP2, TP53I11, TP53INP1, TPT1, TRABD2A, TRAF1, TRAF3IP3, TRAF5, TRIM11, TRIM13, TRIM28, TRIM56, TRIM69, TRIP11, TRPS1, TRPT1, TRPV2, TRRAP, TSC22D3, TSC22D4, TSPAN31, TSPYL2, TTC1, TTC19, TTN, TUBA4A, TUT7, TWF2, TXK, TXNDC9, TXNIP, TYMP, U2AF2, UBALD2, UBAP1, UBB, UBE2G2, UBE2J2, UBE2L6, UBL3, UBN1, UBR4, UBXN1, UGP2, UHMK1, ULK3, UPF2, UROD, USP28, USP33, USP34, USP36, USP4, USP48, USP9X, UTRN, UXS1, VBP1, VCP, VMP1, VPS13C, VPS37B, VPS45, VPS8, VSIR, WAS, WASF2, WASHC4, WBP1L, WDR1, WDR43, WDR59, WSB2, XAF1, XCL2, XRCC1, YIPF3, YWHAZ, ZBED4, ZBTB16, ZBTB2, ZBTB21, ZBTB38, ZBTB7B, ZC3H12A, ZC3H6, ZC3HAV1, ZCCHC2, ZCCHC9, ZFC3H1, ZFP36, ZFP36L2, ZFP90, ZFYVE21, ZNF142, ZNF277, ZNF281, ZNF318, ZNF324, ZNF331, ZNF37A, ZNF652, ZNF664, ZNF770, ZNF777, ZNF827, ZNF83, ZNF830, ZNRF1, ZYG11B, ZYX
